Paper: PMC5297682
Gene lists read by software from the paper's tables and supplementary files (Rummagene). Names were converted to human gene symbols, whatever the organism studied; row order is not kept.

Column: ijms-18-00047.nxml--Gene_Symbol
Caption: in this field with the discovery of several Man-6-P-independent trafficking receptors for acid hydrolases. **Table 2**  Alternatives to the mannose 6-phosphate receptorsSORT1SCARB2LDLRLRP1LRP2SEZ6L2MRC1
Genes (18): CD63, ABCD4, RNF167, ABCB6, LAPTM5, STARD3, LAMP1, MCOLN1, CTNS, TMEM106B, VAMP7, RNF13, CLN3, LAPTM4A, SYT7, ABCB9, LAPTM4B, LAMP2

Column: ijms-18-00047.nxml--Gene_Name
Genes (7): LRP2, SORT1, MRC1, LDLR, SEZ6L2, SCARB2, LRP1
